Paper: PMC12396419 (part 1 of 10)
Gene lists read by software from the paper's tables and supplementary files (Rummagene). Names were converted to human gene symbols, whatever the organism studied; row order is not kept.

Column: mmc1.pdf-4-PRL
Genes (12): GCG, IGLL1, IL1RN, MAPT, PTH, SAA1, SAA2, SAA4, SEMG1, SST, TMEM106B, TTR

Column: mmc3.xlsx-ATTR1-1-Gene_names
Genes (609): A2M, ABI3BP, ABLIM1, ACAA2, ACADM, ACADS, ACADSB, ACADVL, ACAT1, ACO1, ACO2, ACOT9, ACSL1, ACSS1, ACTA1, ACTC1, ACTN1, ACTN2, ACTN4, ACTR2, ADH5, ADPRHL1, AFG3L2, AGL, AHNAK, AIFM1, AK1, AK2, AK3, AK4, AKR1B1, ALAD, ALB, ALDH2, ALDH4A1, ALDH5A1, ALDH6A1, ALDH7A1, ALDH9A1, ALDOA, ALDOC, AMBP, ANG, ANOS1, ANXA1, ANXA11, ANXA5, ANXA6, ANXA7, AOC3, APCS, APOA1, APOA4, APOBEC2, APOE, APOH, APOO, APOOL, ARHGAP44, ARL6IP5, ARPC1A, ARPC4, ASAH1, ATP1A2, ATP1A3, ATP1B1, ATP2A2, ATP5F1A, ATP5F1B, ATP5F1C, ATP5F1D, ATP5ME, ATP5MF, ATP5MG, ATP5MJ, ATP5PB, ATP5PD, ATP5PF, ATP5PO, B3GLCT, BAG3, BANF1, BCAT2, BCS1L, BDH1, BLVRB, C16orf96, C1QBP, C1orf87, C3, C7, C8G, C9, CANX, CAPZB, CASQ2, CAT, CAV1, CAVIN1, CAVIN2, CCDC141, CCDC7, CCT3, CCT7, CDH13, CDH2, CDS2, CEP162, CEP95, CFH, CFHR5, CFL1, CFL2, CHCHD3, CHRNA4, CISD1, CKB, CKM, CKMT2, CLGN, CLTC, CLU, CMBL, COA3, COL12A1, COL15A1, COL18A1, COL1A2, COL4A2, COL6A1, COL6A2, COL6A3, COL8A1, COQ6, COQ8A, COQ9, COX17, COX20, COX4I1, COX5A, COX5B, COX6A2, COX6B1, COX7A1, COX7A2, COXFA4, CPNE3, CPT1B, CPT2, CRAT, CRIP2, CRYAB, CRYM, CS, CSRP3, CTNNA1, CTNNB1, CTSB, CTSD, CTSG, CYB5A, CYB5B, CYB5R1, CYB5R3, CYC1, CYCS, DAG1, DARS1, DCN, DCXR, DECR1, DES, DGLUCY, DLAT, DLD, DLST, DMAC1, DMD, DOCK1, DSP, DUSP3, DYNC1H1, DYSF, ECH1, ECHS1, ECI1, ECI2, EEF1A2, EEF1D, EEF1G, EEF2, EHD2, EHD4, EIF4H, ELN, EMILIN1, EML2, ENO1, ENO2, ENO3, ETFA, ETFB, ETFDH, F2, F9, FABP3, FABP5, FAHD2A, FAM162A, FAM186B, FBLN1, FBLN2, FBLN5, FBN1, FGA, FGB, FGG, FH, FHL1, FHL2, FLNA, FLNC, FN1, FPGS, FTH1, FTL, GANAB, GAPDH, GLO1, GNB1, GOT1, GOT2, GPD1L, GPI, GPT, GPX3, GRHPR, GRPEL1, GSN, GSTK1, GSTO1, GSTP1, GYG1, GYS1, H4C1, HADH, HADHA, HADHB, HAGH, HBA1, HBB, HBD, HECTD4, HHATL, HIBADH, HIBCH, HINT1, HINT2, HK1, HLA-B, HLA-C, HNRNPA2B1, HNRNPK, HP, HPSE2, HPX, HRC, HRG, HSD17B10, HSDL2, HSP90AA1, HSP90AB1, HSPA2, HSPA5, HSPA8, HSPA9, HSPB1, HSPB2, HSPB6, HSPB7, HSPD1, HSPE1, HSPG2, IARS2, IDH2, IDH3A, IDH3B, IDH3G, ILK, IMMT, IRAG2, ITGA2B, ITGA7, ITIH1, IVD, JUP, KGD4, KIF5B, KRT1, KRT10, KRT14, KRT9, L2HGDH, LACTB, LAMA2, LAMA5, LAMB1, LAMB2, LAMC1, LBP, LDB3, LDHA, LDHB, LDHD, LETM1, LGALS1, LGALS3, LGALS3BP, LMNA, LONP1, LRPPRC, LTBP1, LTBP2, LUM, LYZ, MACROD1, MAML2, MAOA, MAOB, MAP3K20, MB, MCCC1, MCCC2, MCEE, MDH1, MDH2, MECR, MFGE8, MGST3, MIF, MLIP, MMAB, MPC2, MRPS10, MRPS7, MSN, MT-CO1, MT-CO2, MT-CYB, MT-ND1, MT-ND2, MT-ND4, MT-ND5, MTCH2, MXRA7, MYBPC3, MYH1, MYH13, MYH2, MYH3, MYH6, MYH7, MYH7B, MYH9, MYL2, MYL3, MYL4, MYL5, MYOM1, MYOM2, MYOM3, MYOZ2, NACA, NDRG2, NDUFA10, NDUFA11, NDUFA12, NDUFA13, NDUFA2, NDUFA5, NDUFA6, NDUFA7, NDUFA8, NDUFA9, NDUFAB1, NDUFB1, NDUFB10, NDUFB11, NDUFB3, NDUFB4, NDUFB5, NDUFB6, NDUFB8, NDUFB9, NDUFS1, NDUFS2, NDUFS3, NDUFS4, NDUFS5, NDUFS7, NDUFS8, NDUFV1, NDUFV2, NDUFV3, NEBL, NES, NFS1, NID1, NID2, NIPSNAP2, NIT2, NLRX1, NNT, NRAP, NSFL1C, NTN1, OBSCN, OGDH, OPA1, ORM1, ORM2, OXCT1, P4HB, PCCA, PCCB, PCMT1, PCOLCE2, PDHA1, PDHB, PDHX, PDIA3, PDIA6, PDLIM1, PDLIM3, PDLIM5, PDP1, PEBP1, PFKL, PFKM, PFKP, PGK1, PGM1, PGM5, PHB1, PHB2, PKM, PKP2, PLEC, PLG, PLGRKT, PLIN4, PMPCA, POSTN, PPIA, PRDX1, PRDX2, PRDX3, PRDX5, PRDX6, PRELP, PRKAR1A, PRKCSH, PRXL2A, PSMA1, PSMA5, PSMA6, PSMB2, PSMB5, PSMC5, PSMD2, PSMD6, PTGDS, PTGES2, PUS7, PYGB, PYGM, RAB21, RAB7A, RAN, RBM3, REEP5, RGL4, RNH1, RPL29, RPLP1, RPS10, RPS13, RPS14, RPS15A, RPS16, RPS19, RPS20, RPSA, RTRAF, RYR2, S100A1, S100A4, SAP18, SCCPDH, SCO1, SDHA, SDHB, SELENBP1, SEMA3C, SERPINA3, SERPINC1, SERPIND1, SERPINE2, SFPQ, SGCA, SGCB, SGCD, SGCG, SIGLEC16, SIRT3, SIVA1, SLC25A11, SLC25A12, SLC25A13, SLC25A20, SLC25A3, SLC25A4, SLC4A1, SLIRP, SLMAP, SMOC2, SMPX, SMYD1, SNTA1, SOD2, SORBS1, SORBS2, SPAG7, SPTAN1, SPTB, SPTBN1, SRL, SRPX, SSBP1, SSPN, STOML2, SUCLA2, SUCLG1, SUCLG2, SYNM, SYNPO, SYNPO2L, SYVN1, TACO1, TAGLN, TAGLN2, TAX1BP3, TCAP, TF, TGFBI, TGM2, TIMM8A, TIMP3, TINAGL1, TLN1, TMOD1, TNNC1, TNNI3, TNNT2, TNS1, TNXB, TOLLIP, TOMM70, TPI1, TPM1, TPM2, TPM3, TPM4, TPP1, TPT1, TRIM4, TST, TTN, TTR, TUBA4A, TUBA8, TUBB1, TUBB6, TUFM, TXN, UBN2, UGP2, UNC45B, UQCR10, UQCRB, UQCRC1, UQCRC2, UQCRH, UQCRQ, USP14, VCAN, VCL, VCP, VDAC1, VDAC2, VDAC3, VIM, VTN, WDR1, WNT9B, XIRP1, YWHAE, YWHAG, YWHAZ

Column: mmc3.xlsx-ALl1-1-Gene_names
Genes (583): A2M, ABLIM1, ACAA2, ACADM, ACADVL, ACAT1, ACO1, ACO2, ACOT13, ACOT9, ACSL1, ACTA1, ACTN1, ACTN2, ACTN4, ACTR1A, ADPRHL1, AFG3L2, AHNAK, AIFM1, AK1, AK2, AK3, AK4, ALB, ALDH2, ALDH4A1, ALDH5A1, ALDH6A1, ALDH9A1, ALDOA, ALDOC, AMBP, ANKRD1, ANXA1, ANXA11, ANXA4, ANXA5, ANXA6, APCS, APOA1, APOA4, APOC1, APOE, APOH, ARHGAP1, ARHGDIA, ARPC3, ARPC4, ATP1A3, ATP1B1, ATP2A2, ATP5F1A, ATP5F1B, ATP5F1C, ATP5F1D, ATP5IF1, ATP5ME, ATP5MF, ATP5MG, ATP5PB, ATP5PD, ATP5PF, ATP5PO, BAG3, BCKDHA, BCL2L13, BDH1, BGN, BSG, BZW2, C1QBP, C1QC, C3, CA1, CALD1, CAMK2D, CANX, CASQ2, CAT, CAV1, CAV2, CAVIN1, CAVIN2, CAVIN4, CC2D1A, CCDC80, CCN1, CCT3, CCT6A, CD36, CDH13, CDH2, CFL1, CFL2, CHCHD3, CISD1, CKB, CKM, CKMT2, CLTB, CLTC, CLU, CNN1, COL14A1, COL15A1, COL18A1, COL1A1, COL1A2, COL3A1, COL4A1, COL4A2, COL6A1, COL6A2, COL6A3, COQ10A, COQ8A, COQ9, COX4I1, COX5A, COX5B, COX6C, COX7A1, COX7A2, COXFA4, CPT1B, CRAT, CRIP2, CRYAB, CRYZ, CS, CSRP3, CTNNA1, CTNNA2, CTNNA3, CTNNB1, CTSD, CTTN, CYB5R1, CYB5R3, CYC1, CYCS, DBT, DCN, DCTN3, DCXR, DDOST, DECR1, DES, DGLUCY, DLAT, DLD, DLST, DMD, DNAJB6, DPYSL2, DSP, DTNA, DYNC1H1, DYSF, ECH1, ECHS1, ECI1, ECI2, EEF1A2, EEF1B2, EEF1D, EEF1G, EEF2, EHD2, EHD3, EHD4, EIF4G1, ELN, EMILIN1, ENO1, ENO3, EP400, ERH, ERP29, ETFA, ETFB, ETFDH, EZR, F13A1, F9, FABP3, FABP5, FAM120A, FARSA, FAU, FBLN1, FBLN2, FBLN5, FBN1, FERMT3, FGA, FGB, FGG, FH, FHL1, FHL2, FIS1, FLG2, FLNA, FLNC, FN1, FN3K, FXYD1, GAPDH, GBE1, GDI1, GDI2, GLRX5, GNB1, GOT1, GOT2, GPD1L, GPI, GPX3, GSN, GSTK1, GSTO1, GSTP1, GUCY2D, GYG1, GYS1, H1-0, H4C1, HADH, HADHA, HADHB, HBA1, HBB, HBD, HIBADH, HK1, HMGN1, HNRNPA2B1, HNRNPA3, HNRNPC, HNRNPK, HNRNPM, HNRNPR, HNRNPU, HP, HPSE2, HRC, HRG, HSD17B10, HSDL2, HSP90AA1, HSP90B1, HSPA5, HSPA8, HSPA9, HSPB1, HSPB2, HSPB6, HSPB7, HSPD1, HSPE1, HSPG2, HTRA1, IDH2, IDH3A, IDH3B, IKBIP, ILK, IMMT, ISOC1, ITGB1, ITGB6, ITIH1, ITIH2, ITIH4, JPH2, JUP, KANK2, KCNIP3, KGD4, KIF20B, KPNB1, KRT1, KRT10, KRT2, KRT5, KRT9, LAMA2, LAMA4, LAMA5, LAMB1, LAMB2, LAMC1, LAMTOR1, LASP1, LBP, LDB3, LDHA, LDHB, LDHD, LGALS1, LMNA, LMNB2, LMO7, LMOD2, LONP1, LOXL1, LRPPRC, LTBP1, LTBP2, LTBP4, LUM, LYZ, MAOA, MAOB, MAP4, MARCKS, MB, MBNL1, MCCC1, MCCC2, MDH1, MDH2, MFGE8, MLIP, MSN, MT-CO2, MTCH2, MXRA7, MYBPC3, MYH10, MYH13, MYH3, MYH6, MYH7, MYH9, MYL2, MYL3, MYL4, MYL5, MYO1C, MYOM1, MYOM2, MYOM3, MYOZ2, NACA, NDUFA10, NDUFA11, NDUFA12, NDUFA13, NDUFA2, NDUFA5, NDUFA7, NDUFA8, NDUFA9, NDUFB10, NDUFB11, NDUFB3, NDUFB4, NDUFB5, NDUFB6, NDUFB8, NDUFB9, NDUFS1, NDUFS2, NDUFS3, NDUFS4, NDUFS5, NDUFS6, NDUFS7, NDUFV1, NDUFV2, NEBL, NES, NEXN, NHLRC2, NID1, NID2, NIPSNAP2, NNT, NPPA, NPPB, NRAP, NSFL1C, NUCLEOLIN, OBSCN, OGDH, OPA1, OXCT1, P4HB, PACSIN2, PACSIN3, PALLD, PALMD, PARK7, PCBP1, PCCB, PCMT1, PCOLCE2, PDCD6IP, PDHA1, PDHB, PDHX, PDIA3, PDIA6, PDK1, PDLIM1, PDLIM3, PDLIM5, PEBP1, PFKM, PGK1, PGM1, PGM5, PGRMC2, PHB1, PHB2, PHPT1, PICALM, PKM, PKP2, PLEC, PLG, POSTN, PPA2, PPIA, PPIB, PPP1R12B, PPP1R12C, PPP1R13L, PPP2R1A, PRDX1, PRDX2, PRDX3, PRDX5, PRDX6, PRELP, PRG4, PRKAR1A, PRPH, PRXL2A, PSMA1, PSMB1, PSMB6, PSMC4, PTGDS, PTGES2, PYGB, RAB21, RAB2A, RAB7A, RAN, RNH1, RPL13, RPL24, RPL26, RPL29, RPL31, RPL4, RPL7, RPL7A, RPL8, RPLP2, RPS14, RPS16, RPS18, RPS19, RPS21, RPS28, RPS4X, RPSA, RSU1, RTCB, RYR2, S100A1, S100A6, SDHA, SDHB, SERPINA1, SERPINA3, SERPINC1, SERPINE2, SERPINF1, SFPQ, SGCD, SGCG, SIRT5, SLC16A7, SLC25A11, SLC25A12, SLC25A13, SLC25A3, SLC25A4, SLC4A1, SLIRP, SLMAP, SMPX, SMYD1, SOD1, SOD2, SOD3, SORBS1, SORBS2, SPP2, SPTAN1, SPTB, SPTBN1, SPTBN4, SRL, SRPX, SSPN, STIP1, STOM, STOML2, SUCLA2, SUCLG1, SUCLG2, SVIL, SYNM, SYNPO, SYNPO2, SYNPO2L, TAGLN, TAGLN2, TAX1BP3, TCAP, TF, TFG, TGFBI, TGM2, THBS1, THSD4, TINAGL1, TLN1, TMEM109, TMOD1, TNNC1, TNNI3, TNNT2, TNS1, TNXB, TPI1, TPM1, TPM2, TPM3, TPM4, TPP1, TRAP1, TST, TTN, TTR, TUBA4A, TUBA8, TUBB, TUFM, TXN, UBA1, UGP2, UNC45B, UQCR10, UQCRB, UQCRC1, UQCRC2, UQCRH, UQCRQ, VCAN, VCL, VCP, VDAC1, VDAC2, VIM, VTN, WDR1, XIRP1, YBX1, YBX3, YWHAE, YWHAG, YWHAQ, YWHAZ, ZNF583, ZYX

Column: mmc3.xlsx-ATTR-R1-Gene_names
Genes (406): A2M, ABCA12, ABLIM1, ACADM, ACADS, ACADVL, ACAT1, ACO2, ACSL1, ACTA1, ACTN1, ACTN2, ADAMTS4, AFG3L2, AHSG, AK1, AK2, ALAS2, ALB, ALDH2, ALDH6A1, ALDOA, ALDOC, ANK1, ANK3, ANKRD30B, ANXA11, ANXA2, ANXA5, ANXA6, APCS, APOA1, APOA2, APOA4, APOB, APOC3, APOE, ARHGAP45, ARL6IP5, ARMC9, ATP2A2, ATP5F1A, ATP5F1B, ATP5F1C, ATP5ME, ATP5MG, ATP5MJ, ATP5PB, ATP5PD, ATP5PF, ATP5PO, ATP7A, B2M, BIN3, BLVRB, BRCA2, C1QB, C3, C6orf89, C9, CA1, CA2, CACNA1H, CALHM4, CALML5, CAPZA2, CAPZB, CASQ2, CAT, CAV1, CAVIN1, CCDC7, CDC6, CDCA2, CDH13, CDRT4, CFB, CFHR1, CFHR5, CFL2, CHCHD3, CHST5, CKB, CKM, CKMT2, CLU, COL15A1, COL18A1, COL1A1, COL1A2, COL4A2, COL5A3, COL6A1, COL6A2, COL6A3, COL8A1, COQ9, COX4I1, COX5A, COX5B, COX6C, CP, CPT1B, CRIP2, CRYAB, CS, CSNK1G1, CSRP3, CTNNA1, CYB5R1, CYB5R3, CYCS, DCXR, DDX41, DECR1, DES, DGLUCY, DIDO1, DLAT, DLD, DLST, DMD, DMRTB1, DNM3, DSC1, DSP, DSTN, ECH1, ECHS1, ECI1, EEF2, EMILIN1, EML1, ENO1, EPB41, EPB41L5, EPB42, ERH, ETFA, ETFB, ETFDH, F2, FABP3, FAM162A, FAT1, FBLN2, FBN1, FGA, FGB, FGG, FH, FHL1, FHL2, FKBP1A, FLNA, FLNC, FN1, GAPDH, GOT1, GOT2, GPATCH3, GPI, GRK2, GSN, GYG1, GYS1, H4C1, HADHA, HADHB, HAGH, HBA1, HBB, HBD, HHLA1, HIBADH, HIGD1A, HNRNPA1, HNRNPA2B1, HNRNPC, HNRNPD, HPX, HRC, HRNR, HSD17B10, HSP90AA1, HSPA2, HSPA5, HSPA8, HSPA9, HSPB1, HSPB6, HSPB7, HSPD1, HSPE1, HSPG2, IDH2, IDH3A, IKBIP, IMMT, INHA, ITGA7, ITIH2, ITIH4, IVD, JCHAIN, JUP, KIF21B, KNG1, KRT1, KRT10, KRT16, KRT18, KRT2, KRT33B, KRT35, KRT5, KRT72, KRT83, KRT85, KRT9, LAMA2, LAMA5, LAMB2, LAMC1, LDB3, LDHA, LDHB, LIAT1, LMNA, LRRC37A3, LRRC75A, LRRC8D, LUM, LZTS2, MAP4, MAPK1, MB, MBD2, MBNL1, MDH1, MDH2, MFAP2, MFAP5, MGST3, MSN, MT-ATP6, MT-CO2, MYBPC3, MYH8, MYL2, MYL3, MYL4, MYO1C, MYOM1, MYOM2, MYOM3, MYOZ2, NACA, NDUFA12, NDUFA13, NDUFA2, NDUFA8, NDUFAB1, NDUFB3, NDUFB4, NDUFB9, NDUFS1, NDUFS3, NDUFS7, NDUFV1, NDUFV2, NEBL, NES, NEXMIF, NID1, NIPSNAP2, NME1, NNT, NRK, OGDH, OR7G1, OXCT1, P4HB, PDHB, PDLIM1, PDLIM5, PEBP1, PGD, PGK1, PGM5, PHB1, PHB2, PIKFYVE, PKM, PKP2, PLEC, POLR1E, POSTN, PPIA, PPM1E, PPP1CB, PPP2R5C, PRDX1, PRDX2, PRDX6, PRX, PSMB5, PSMC3IP, PSME1, PTGDS, PTGR3, PYGB, QDPR, QSOX1, R3HCC1L, RAB1B, RAB2A, RAN, RBM17, RHOQ, RNF123, RNH1, RPL14, RPL18, RPL29, RPL3L, RPL7A, RPS8, RTN4, S100A8, S100A9, SBSN, SDHB, SELENBP1, SERPINA1, SERPINC1, SERPINE2, SGCD, SLC25A11, SLC25A3, SLC27A6, SLC4A1, SLF1, SLMAP, SNCA, SOD2, SORBS1, SORBS2, SPTA1, SPTAN1, SPTB, SPTBN1, SRA1, SSPN, STOM, SUCLA2, SUCLG2, SYNE2, SYNM, SYNPO, SYNPO2, SYNPO2L, TAGLN, TAGLN2, TCAP, TF, TGM2, TMOD1, TMSB4X, TNNC1, TNNI3, TNNT2, TNXB, TPI1, TPM1, TPM2, TPM3, TSPOAP1, TTN, TTR, TUBGCP2, TUBGCP3, TUFM, TXN, UBN2, UQCRB, UQCRC1, UQCRC2, USP40, VCL, VCP, VDAC1, VDAC2, VIM, VPS33A, VTN, WDR1, XIRP1, XIRP2, YWHAB, YWHAE, YWHAG, YWHAQ, ZNF268, ZNF503, ZNF609

Column: mmc3.xlsx-ATTR-R2-Gene_names
Genes (337): A2M, ABCB11, ABLIM1, ACADM, ACADVL, ACAT1, ACO2, ACTA1, ACTN1, ACTN2, AGL, AGT, AIFM1, ALB, ALDH1A1, ALDH2, ALDH6A1, ALDOA, AMBP, ANK1, ANXA2, ANXA5, ANXA6, APCS, APOA1, APOA4, APOB, APOC3, APOD, APOE, APOH, ATP1B1, ATP5F1A, ATP5F1B, ATP5F1C, ATP5MF, ATP5MG, ATP5MK, ATP5PB, ATP5PD, ATP5PF, ATP5PO, BAZ1B, BGN, BLVRB, C16orf96, C1QC, C1QTNF5, C3, CA1, CA2, CAMK1D, CAMSAP2, CASQ2, CAT, CAVIN1, CCDC7, CDH13, CDH2, CERS2, CFB, CFH, CFL1, CFL2, CHCHD3, CILP, CISD1, CKB, CKM, CKMT2, CLU, COL18A1, COL1A1, COL1A2, COL4A2, COL6A1, COL6A2, COL6A3, COL8A1, COQ9, COX4I1, COX5A, COX5B, COX6B1, COX7A1, COX7A2, COXFA4, CP, CPT1B, CRIP2, CRYAB, CS, CSRP3, CTNNA1, CTNNB1, CTSD, CYB5R3, CYC1, CYCS, DCN, DECR1, DES, DLAT, DLD, DLST, DMD, DSC1, DSP, ECH1, ECHS1, ECI1, EEF1D, EEF2, EHD2, ELN, EMILIN1, ENO1, EP400, ETFA, ETFB, ETFDH, F2, FABP3, FAM162A, FBLN2, FBN1, FGA, FGB, FGG, FH, FHL1, FLNC, FN1, FTH1, GAPDH, GOT1, GOT2, GPI, GSN, H4C1, HADH, HADHA, HADHB, HBA1, HBB, HBD, HINT1, HK1, HNRNPA2B1, HNRNPC, HPX, HRC, HSPA5, HSPA9, HSPB1, HSPB6, HSPB7, HSPD1, HSPE1, HSPG2, IDH2, IDH3A, IKZF3, IMMT, ITIH2, ITIH4, IVD, JUP, KATNAL2, KGD4, KIF20B, KLC2, KPLCE, KRT1, KRT10, KRT2, KRT33B, KRT34, KRT5, KRT75, KRT9, LAMA2, LAMB1, LAMB2, LAMC1, LDB3, LDHB, LGALS1, LMNA, LOXHD1, LRPPRC, LRRC75A, LTBP1, LUM, MAP4, MB, MCM3, MDH1, MDH2, MGST3, MPC2, MT-ATP6, MT-CO1, MT-CO2, MYBPC3, MYH13, MYH6, MYH7, MYH9, MYL2, MYL3, MYL4, MYL5, MYOM1, MYOM2, MYOM3, MYOZ2, NDUFA10, NDUFA13, NDUFA6, NDUFA8, NDUFA9, NDUFB3, NDUFB7, NDUFB8, NDUFB9, NDUFS1, NDUFS2, NDUFS3, NDUFS5, NDUFV1, NDUFV2, NEBL, NID1, NID2, NIPSNAP2, NNT, OGDH, ORM1, P4HB, PARK7, PCMT1, PCOLCE2, PDHB, PDIA3, PDLIM1, PDLIM5, PEBP1, PFN1, PGK1, PGM5, PHB1, PHB2, PKM, PKP2, PLEC, POSTN, PPIA, PRDX1, PRDX2, PRDX3, PRDX5, PRDX6, PRELP, PYGB, QTRT1, RAN, S100A1, S100A4, S100A8, S100A9, SBSN, SDHA, SDHB, SERPINA1, SERPINA3, SLC25A11, SLC25A12, SLC25A3, SLC2A1, SLC4A1, SLMAP, SNCA, SOD2, SORBS1, SORBS2, SPTA1, SPTAN1, SPTB, SPTBN1, SRL, SRPX, SUCLA2, SUCLG2, SYNM, SYNPO, SYNPO2, SYNPO2L, TCAP, TF, TGFBI, TGM2, THBS4, TIMP3, TINAGL1, TMOD1, TMSB4X, TNNC1, TNNI3, TNNT2, TPI1, TPM1, TPM2, TPM4, TSPAN14, TTN, TTR, TUBA4A, TUBA8, TUFM, UQCRB, UQCRC1, UQCRC2, UQCRQ, VCAN, VCL, VCP, VDAC1, VDAC2, VIM, VPS13A, VTN, WDR87, XDH, XIRP1, YWHAE, ZNF493

Column: mmc3.xlsx-ATTR-R3-Gene_names
Genes (389): ABLIM1, ACAA2, ACADM, ACADS, ACADVL, ACAT1, ACO2, ACSL1, ACTB, ACTG1, ACTN1, ACTN2, ACTN4, ADAMTS1, AHNAK, AIFM1, AK1, AK2, ALB, ALDH2, ALDH4A1, ALDH6A1, ALDOA, ALDOC, ANXA1, ANXA11, ANXA5, ANXA6, APCS, APOA1, APOA4, APOE, APOH, APOO, ARL6IP5, ATP1B1, ATP2A2, ATP5F1A, ATP5F1B, ATP5F1C, ATP5F1D, ATP5ME, ATP5MF, ATP5MG, ATP5MJ, ATP5MK, ATP5PB, ATP5PD, ATP5PF, ATP5PO, BAG3, C1QTNF5, C3, C9, CAPZA2, CASQ2, CAV1, CAVIN1, CAVIN4, CCT4, CCT8, CD36, CDH13, CDH2, CFHR1, CFHR5, CFL2, CHCHD3, CISD1, CKB, CKM, CKMT2, CLTC, CLU, CNTROB, COL14A1, COL15A1, COL1A1, COL1A2, COL3A1, COL4A2, COL6A1, COL6A2, COL6A3, COL8A1, COQ9, COX17, COX4I1, COX5A, COX5B, COX6B1, COX6C, COX7A2, COXFA4, CPT1B, CRIP2, CRYAB, CS, CSRP3, CTNNA1, CTNNA3, CTNNB1, CTSD, CTSZ, CYCS, DCHS2, DCN, DECR1, DES, DLAT, DLD, DLEC1, DLST, DMD, DPT, DSG2, DSP, ECH1, ECHS1, ECI1, EEF1D, EEF1G, EEF2, EHD4, EIF4B, EIF5A, ELN, ENO1, ETFA, ETFB, ETFDH, FABP3, FABP5, FAM162A, FBLN1, FBLN2, FBN1, FGA, FGB, FGG, FH, FHL1, FHL2, FLNA, FLNC, FN1, FUCA1, FXYD1, GAPDH, GHITM, GOT1, GOT2, GPI, GPNMB, GSN, GYS1, H1-0, H4C1, HADH, HADHA, HADHB, HAGH, HBA1, HBB, HBD, HINT2, HK1, HLA-A, HNRNPA2B1, HNRNPD, HRC, HRNR, HSDL2, HSP90AB1, HSPA2, HSPA5, HSPA8, HSPA9, HSPB1, HSPB6, HSPD1, HSPE1, HSPG2, IDH2, IDH3A, IMMT, ITIH1, IVD, JUP, KGD4, KRT1, KRT10, KRT14, KRT16, KRT2, KRT31, KRT33A, KRT34, KRT5, KRT7, KRT72, KRT75, KRT8, KRT9, L2HGDH, LAMA2, LAMA4, LAMA5, LAMB1, LAMB2, LAMC1, LDB3, LDHA, LDHB, LMNA, LRPPRC, LTBP2, LUM, LYPLAL1, LYZ, MAOA, MAOB, MAP4, MAPK3, MATN3, MB, MCCC2, MDH1, MDH2, MFAP2, MKRN3, MSN, MT-CO2, MTMR6, MYBPC3, MYH13, MYH9, MYL2, MYL3, MYL4, MYL5, MYL6, MYO1C, MYOM1, MYOM2, MYOM3, MYOZ2, NACA, NDUFA10, NDUFA12, NDUFA13, NDUFA9, NDUFB11, NDUFB3, NDUFB4, NDUFB5, NDUFB8, NDUFB9, NDUFS1, NDUFS5, NDUFV2, NEBL, NES, NID1, NID2, NIPSNAP2, NNT, NPM1, NRAP, OGN, OPA1, OXCT1, P4HB, PARK7, PCBP1, PCOLCE2, PDE6B, PDHA1, PDHB, PDHX, PDIA3, PDLIM1, PDLIM5, PEBP1, PFDN1, PFN1, PGK1, PGM1, PGM5, PHB1, PHB2, PKM, PKP2, PLA2G2A, PLEC, PLN, POSTN, PPIA, PPP1CB, PPP1R12B, PRDX2, PRDX3, PRDX5, PRKAR1A, PSMA3, PTGDS, PTMA, PYGB, QSOX1, RAB21, RAN, RNF40, RNH1, RPL11, RPL15, RPL4, RPL8, RPLP2, RPS3A, RPS8, S100A11, S100A6, SDHA, SDHB, SERBP1, SERPINA1, SERPINA3, SFN, SHROOM3, SIAE, SLC25A11, SLC25A12, SLC25A20, SLC25A3, SLC25A4, SLC4A1, SLMAP, SMC1A, SMYD1, SORBS1, SORBS2, SPTAN1, SPTB, SPTBN1, SRL, STOM, SUCLA2, SUCLG2, SUGT1, SYNM, SYNPO, SYNPO2, SYNPO2L, TAGLN, TAGLN2, TCAP, TF, TGM2, THBS4, TMOD1, TNNC1, TNNI3, TNNT2, TNXB, TPI1, TPM1, TPM2, TPM3, TTN, TTR, TUBA4A, TUFM, UBLCP1, UQCRB, UQCRC1, UQCRC2, VCL, VCP, VDAC1, VDAC2, VDAC3, VIM, VTN, WDR87, XIRP1, XIRP2, YWHAE, YWHAG, YWHAZ

Column: mmc3.xlsx-ATTR-R4-Gene_names
Genes (908): A2M, ABAT, ABHD10, ABI3BP, ABLIM1, ACAA2, ACADM, ACADS, ACADSB, ACADVL, ACAT1, ACO1, ACO2, ACOT9, ACSL1, ACSS1, ACTA1, ACTBL2, ACTC1, ACTN1, ACTN2, ACTN3, ACTN4, ACTR1A, ACTR3, ADAMTS1, ADD1, ADHFE1, AFG3L2, AGK, AGL, AGRN, AHNAK, AIFM1, AK1, AK2, AK3, AK4, AKAP12, AKR7A2, ALB, ALDH1B1, ALDH2, ALDH3A2, ALDH4A1, ALDH5A1, ALDH6A1, ALDH7A1, ALDH9A1, ALDOA, ALDOC, AMBP, ANG, ANGPTL2, ANK1, ANKRD1, ANKRD2, ANXA1, ANXA11, ANXA3, ANXA4, ANXA5, ANXA6, ANXA7, APCS, APEX1, APOA1, APOA2, APOA4, APOBEC2, APOE, APOH, APOOL, ARHGAP1, ARHGDIA, ARL6IP5, ARMC1, ARPC2, ARPC4, ASAH1, ASPN, ATP1A2, ATP1B1, ATP2A2, ATP5F1A, ATP5F1B, ATP5F1C, ATP5F1D, ATP5IF1, ATP5MF, ATP5MG, ATP5MK, ATP5PB, ATP5PD, ATP5PF, ATP5PO, ATPAF2, AZGP1, B2M, BAG3, BCAM, BCKDHA, BCKDHB, BCL2L13, BCS1L, BDH1, BGN, BLMH, BLTP2, BLVRB, BSG, BST2, BZW2, C1QBP, C1R, C3, C4A, C5, C8B, C9, CA1, CALD1, CALML5, CALR, CAMK2B, CAMK2D, CANX, CAPN1, CAPZA2, CAPZB, CASP14, CASQ2, CAST, CAT, CAV1, CAV2, CAVIN1, CAVIN2, CAVIN4, CCDC141, CCDC80, CCT2, CCT4, CCT5, CCT8, CD36, CD44, CDC42, CDH13, CDH2, CDS2, CDSN, CES2, CFD, CFH, CFL1, CFL2, CHCHD3, CHST9, CILP, CIRBP, CKAP4, CKB, CKM, CKMT2, CLTC, CLU, CMBL, CMYA5, CNN1, COL12A1, COL14A1, COL15A1, COL18A1, COL1A1, COL1A2, COL4A1, COL4A2, COL5A3, COL6A1, COL6A2, COL6A3, COL8A1, COPA, COPS7A, COQ3, COQ5, COQ6, COQ8A, COQ9, CORO6, COX17, COX4I1, COX5A, COX5B, COX6B1, COX6C, COX7A1, COX7A2, COX7A2L, COX7C, CP, CPB2, CPNE3, CPT1B, CPT2, CRAT, CRELD1, CRIP2, CRYAB, CRYM, CRYZ, CS, CSRP1, CSRP3, CTNNA1, CTNNA3, CTNNB1, CTSB, CTSD, CTSG, CTSZ, CUTA, CXCL12, CYB5A, CYB5B, CYB5R1, CYB5R3, CYC1, CYCS, DAG1, DARS1, DARS2, DBI, DBT, DCN, DCTN1, DCTN2, DCXR, DDOST, DDX1, DECR1, DENR, DES, DGLUCY, DLAT, DLD, DLST, DMD, DMKN, DNAJA2, DNAJA3, DNAJC11, DNM1L, DPT, DPYSL2, DSC1, DSG1, DSG2, DSP, DSTN, DUSP3, DYNC1H1, DYNC1I2, DYNLT1, DYSF, ECH1, ECHS1, ECI1, ECI2, ECSIT, EEA1, EEF1A2, EEF1E1, EEF1G, EEF2, EFEMP1, EHD2, EHD4, EIF3H, EIF3M, EIF4H, ELN, EMD, EMILIN1, ENO1, ENO3, EPDR1, EPHX1, EPRS1, ERH, ERP29, ESD, ETFA, ETFB, ETFDH, F13A1, FABP3, FAHD1, FAM162A, FARSB, FBLN1, FBLN2, FBLN5, FBN1, FECH, FERMT2, FGA, FGB, FGG, FH, FHL1, FHL2, FIS1, FLG2, FLNA, FLNC, FLT1, FN1, FTH1, FTL, GAA, GANAB, GAPDH, GBE1, GCDH, GCSH, GDI2, GET3, GGH, GJA1, GLO1, GNAI2, GNAI3, GNG11, GOT1, GOT2, GPC1, GPD1L, GPI, GPNMB, GRHPR, GSN, GSR, GSTK1, GSTM3, GSTO1, GSTP1, GUCY2D, GYG1, GYS1, H1-0, H1-10, H4C1, HACL2, HADH, HADHA, HADHB, HAGH, HAPLN1, HBA1, HBB, HBD, HDHD5, HDLBP, HHATL, HIBADH, HIGD1A, HINT2, HK1, HMOX2, HNRNPA1, HNRNPA2B1, HNRNPA3, HNRNPC, HNRNPD, HNRNPF, HNRNPH3, HNRNPK, HNRNPM, HNRNPU, HPRT1, HPX, HRC, HRG, HRNR, HSD17B10, HSD17B12, HSDL1, HSDL2, HSP90AA1, HSP90AB1, HSP90B1, HSPA2, HSPA5, HSPA8, HSPA9, HSPB1, HSPB2, HSPB6, HSPB7, HSPD1, HSPE1, HSPG2, HTRA1, IARS1, IARS2, IBA57, IDH2, IDH3A, IDH3B, IDH3G, IGFBP5, ILK, IMMT, IPO5, IQGAP1, ITGA7, ITIH1, ITIH2, ITIH3, IVD, JUP, KCTD12, KGD4, KRT1, KRT10, KRT14, KRT16, KRT17, KRT2, KRT31, KRT32, KRT33A, KRT33B, KRT34, KRT35, KRT5, KRT78, KRT84, KRT85, KRT9, KTN1, L2HGDH, LACTB, LAMA2, LAMA4, LAMA5, LAMB1, LAMB2, LAMC1, LAP3, LBP, LDHA, LDHB, LETM1, LGALS1, LGALS3BP, LMAN1, LMNA, LMNB2, LMO7, LONP1, LPL, LPP, LRPAP1, LRPPRC, LRRC47, LTBP1, LTBP2, LUM, LYPLAL1, MACROH2A1, MAGI1, MAOA, MAOB, MAP1S, MAP4, MAPRE1, MAPRE3, MARCKS, MATR3, MB, MCCC1, MCCC2, MDH1, MDH2, MFAP4, MFF, MFGE8, MGP, MGST3, MICOS10, MIF, MLIP, MLYCD, MMRN2, MMUT, MPC2, MRPL4, MRPS22, MRPS30, MSN, MSRB2, MT-CO1, MT-CO2, MT-CO3, MT-ND3, MT-ND5, MTCH2, MTHFD1, MTX2, MXRA5, MXRA7, MYADM, MYBPC3, MYH10, MYH11, MYH14, MYH16, MYH4, MYH6, MYH7, MYH7B, MYH9, MYL2, MYL3, MYL4, MYL5, MYL6, MYLK3, MYO1C, MYOC, MYOM1, MYOM2, MYOM3, MYOZ2, NACA, NAP1L4, NCAM1, NDNF, NDUFA1, NDUFA10, NDUFA11, NDUFA12, NDUFA13, NDUFA2, NDUFA5, NDUFA6, NDUFA8, NDUFA9, NDUFAB1, NDUFAF2, NDUFB10, NDUFB11, NDUFB4, NDUFB5, NDUFB6, NDUFB7, NDUFB8, NDUFB9, NDUFS1, NDUFS2, NDUFS3, NDUFS4, NDUFS6, NDUFS7, NDUFS8, NDUFV1, NDUFV2, NEBL, NES, NEUROG1, NEXN, NFS1, NIBAN1, NID1, NID2, NIPSNAP2, NIPSNAP3B, NLRX1, NNT, NPLOC4, NPM1, NRAP, NTN1, NUBPL, NUCLEOLIN, NUDT19, OBSCN, OCIAD1, OGDH, OGN, OPA1, ORM1, ORM2, OXCT1, P4HB, PACSIN3, PALLD, PALM2AKAP2, PARK7, PARP1, PCBP1, PCCA, PCCB, PCMT1, PCOLCE2, PCSK6, PCYOX1, PDCD5, PDHA1, PDHB, PDHX, PDIA3, PDIA6, PDK1, PDK2, PDLIM1, PDLIM3, PDLIM5, PEBP1, PERM1, PFDN2, PFKL, PFKM, PFKP, PFN1, PGAM2, PGK1, PGM1, PGM5, PGRMC2, PHB1, PHB2, PICALM, PKM, PKP2, PLEC, PLG, PLIN4, PMPCA, PODN, POSTN, PPA2, PPIA, PPP1CB, PPP1R12A, PPP1R12B, PPP2R1A, PPT1, PRDX1, PRDX2, PRDX3, PRDX5, PRDX6, PRELP, PRKACG, PRKAR1A, PRKAR2A, PRKCSH, PRR35, PSMA2, PSMA5, PSMA6, PSMB1, PSMB2, PSMB3, PSMB5, PSMC2, PSMC3, PSMD1, PSMD11, PSMD12, PSMD2, PSMD3, PSMD4, PSMD5, PSMD6, PSME1, PSME2, PTGDS, PTGES2, PTPN11, PXDN, PYGB, PYGM, QDPR, QSOX1, RAB10, RAB14, RAB18, RAB21, RAB2A, RAB5B, RAB5C, RACK1, RAD23B, RB1CC1, RBM3, RDH13, RDH14, RDX, RHOG, RHOT1, RIDA, RNF17, RPL12, RPL17, RPL18, RPL19, RPL21, RPL31, RPL7, RPL8, RPL9, RPLP1, RPLP2, RPN1, RPS10, RPS16, RPS17, RPS18, RPS21, RPS24, RPS28, RPS3, RPS4X, RPS7, RPS9, RPSA, RRAS, RRAS2, RRBP1, RTCB, RTN4, RYR2, S100A1, S100A10, S100A11, SAMM50, SASS6, SBSN, SCCPDH, SDCBP, SDHA, SDHB, SDR39U1, SEC23A, SELENBP1, SEMA3C, SERPINA1, SERPINA3, SERPINB6, SERPINC1, SERPINE2, SERPINH1, SF3A1, SFRP1, SGCA, SGCB, SGCG, SIRT3, SIRT5, SLC25A11, SLC25A12, SLC25A13, SLC25A20, SLC25A3, SLC25A4, SLC25A42, SLC25A5, SLC25A6, SLC27A6, SLC2A1, SLC2A12, SLC2A4, SLC39A14, SLC4A1, SLC8A1, SLMAP, SMIM20, SMOC2, SMYD1, SMYD2, SNAP23, SND1, SNTA1, SNTB2, SNX29, SNX3, SOD2, SOD3, SORBS1, SORBS2, SPTA1, SPTAN1, SPTB, SPTBN1, SRL, SRPRB, SRPX, SRSF1, SSBP1, SSC5D, SSPN, STAT3, STIP1, STOM, STOML2, STRAP, SUCLA2, SUCLG1, SUCLG2, SVIL, SYNCRIP, SYNM, SYNPO, SYNPO2, SYNPO2L, TACO1, TAGLN, TAGLN2, TBL1Y, TCAP, TCP1, TF, TGFBI, TGM2, THBS1, THBS4, THSD4, TIMM9, TIMP3, TINAGL1, TLN1, TLN2, TMCO1, TMED7, TMEM43, TMEM65, TMLHE, TMOD1, TMSB4X, TMX4, TNNC1, TNNI3, TNNT2, TNS1, TNXB, TOM1L2, TOMM22, TOMM70, TPI1, TPM1, TPM2, TPM3, TPM4, TPPP3, TPR, TPT1, TRAP1, TRIM28, TST, TTN, TTR, TUBA4A, TUBA8, TUBB, TUBB3, TUBB6, TUFM, TUFT1, TWF2, TXN2, TXNDC5, UBA1, UBAP2L, UGP2, UQCR10, UQCRB, UQCRC1, UQCRC2, URB2, VCAN, VCL, VCP, VDAC1, VDAC2, VDAC3, VIM, VPS26A, VPS35, VTA1, VTN, WARS1, WDR1, WDR37, WFS1, XIRP1, XIRP2, XRCC6, YBX3, YWHAB, YWHAE, YWHAG, YWHAQ, YWHAZ

Column: mmc3.xlsx-ATTR1-2-Gene_names
Genes (530): A2M, ABLIM1, ACAA2, ACADM, ACADS, ACADSB, ACADVL, ACAT1, ACO1, ACO2, ACOT13, ACOT9, ACSL1, ACSS1, ACTA1, ACTN1, ACTN2, ACTN4, ADPRHL1, AGL, AHNAK, AIFM1, AK1, AK3, AK4, AKR1A1, ALB, ALDH2, ALDH4A1, ALDH5A1, ALDH6A1, ALDH9A1, ALDOA, ALDOC, AMBP, ANKRD1, ANKRD2, ANXA1, ANXA11, ANXA4, ANXA5, ANXA6, ANXA7, APCS, APOA1, APOA4, APOC1, APOE, APOOL, ARHGAP11B, ARL6IP5, ASAH1, ATP1B1, ATP2A2, ATP5F1A, ATP5F1B, ATP5F1C, ATP5F1D, ATP5ME, ATP5MF, ATP5PB, ATP5PD, ATP5PF, ATP5PO, BAG3, BCKDK, BCS1L, BDH1, BGN, BLVRB, C1QBP, C3, CA1, CACNA1E, CALD1, CALML5, CAMK2D, CANX, CASQ2, CAT, CAV1, CAVIN1, CAVIN2, CAVIN4, CD36, CDH13, CDH2, CES2, CFHR1, CFL1, CFL2, CHCHD3, CILP, CISD1, CIT, CKB, CKM, CKMT2, CLTC, CLU, CNDP2, COA6, COL14A1, COL15A1, COL18A1, COL1A1, COL1A2, COL4A2, COL5A2, COL5A3, COL6A1, COL6A2, COL6A3, COQ6, COQ8A, COQ9, COX4I1, COX5A, COX5B, COX6B1, COX6C, COX7A1, COXFA4, CPT1B, CPT2, CRAT, CRIP2, CRYAB, CRYM, CRYZ, CS, CSRP3, CTNNA1, CTNNA3, CTNNB1, CTSD, CYB5R1, CYB5R3, CYC1, CYCS, DBI, DBT, DCXR, DDT, DECR1, DES, DGLUCY, DLAT, DLD, DLST, DMD, DPYSL2, DSP, DSTN, DTNA, DUSP3, ECH1, ECHS1, ECI1, ECI2, EEF1A2, EEF1B2, EEF2, EHD2, EHD4, EMILIN1, ENO1, ENO3, EP400, EPDR1, ERH, ERP29, ESD, ETFA, ETFB, ETFDH, EZR, F13A1, F2, F9, FABP3, FABP4, FABP5, FAU, FBLN1, FBLN2, FBLN5, FBN1, FGA, FGB, FGG, FH, FHL1, FHL2, FLNA, FLNC, FN1, GAPDH, GLO1, GMEB1, GOT1, GOT2, GPC1, GPI, GSN, GSTK1, GSTO1, GSTP1, GUCY2D, GYG1, GYS1, H1-0, H4C1, HADH, HADHA, HADHB, HAGH, HBA1, HBB, HBD, HIBADH, HIBCH, HK1, HNRNPA2B1, HNRNPA3, HNRNPK, HNRNPM, HNRNPU, HP, HRC, HRG, HRNR, HSD17B10, HSDL2, HSP90AA1, HSP90AB1, HSP90B1, HSPA5, HSPA6, HSPA9, HSPB1, HSPB6, HSPB7, HSPB8, HSPD1, HSPE1, HSPG2, IDH2, IDH3A, IDH3B, IKBIP, IMMT, ISOC1, JPH2, JUP, KGD4, KIF20B, KPNB1, KRT1, KRT10, KRT14, KRT16, KRT2, KRT5, KRT9, LAMA2, LAMA4, LAMA5, LAMB1, LAMB2, LAMC1, LAMTOR1, LDB3, LDHA, LDHB, LETM1, LGALS1, LMNA, LMNB2, LMOD2, LONP1, LRPPRC, LRRC47, MAOA, MAOB, MAP4, MB, MCCC1, MCCC2, MDH1, MDH2, MDK, ME2, MGST3, MLIP, MPC1, MSN, MT-CO2, MUSTN1, MXRA7, MYBPC3, MYH13, MYH2, MYH3, MYH6, MYH7, MYH9, MYL2, MYL3, MYL4, MYL5, MYOM1, MYOM2, MYOM3, MYOZ2, MYPN, NACA, NAP1L4, NDUFA10, NDUFA11, NDUFA12, NDUFA13, NDUFA2, NDUFA5, NDUFA7, NDUFA8, NDUFA9, NDUFAB1, NDUFB10, NDUFB3, NDUFB4, NDUFB6, NDUFB8, NDUFB9, NDUFS1, NDUFS3, NDUFS4, NDUFS5, NDUFS6, NDUFS7, NDUFS8, NDUFV1, NDUFV2, NEBL, NES, NHLRC2, NIBAN1, NID1, NID2, NIPSNAP2, NNT, NRAP, OGDH, OPA1, OR6N2, OXCT1, P4HB, PACSIN3, PALLD, PARK7, PCBP1, PCCB, PCMT1, PCOLCE2, PCYOX1, PDCD5, PDHA1, PDHB, PDHX, PDIA3, PDLIM1, PDLIM3, PDLIM5, PEBP1, PFKM, PFKP, PGK1, PGM1, PGM5, PHB1, PHB2, PHPT1, PKM, PKP2, PLEC, PLIN4, POSTN, PPIA, PPIB, PPP1R12B, PRDX1, PRDX2, PRDX3, PRDX5, PRDX6, PRELP, PRKCSH, PRPH, PSAP, PSMA1, PSMA4, PSMA5, PSMB6, PTGDS, PTGES2, PTGFRN, PUS7, PYGB, PYGM, QTRT1, RAB7A, RPL13, RPL24, RPL27A, RPL29, RPL31, RPL8, RPS16, RPS18, RPS19, RPS25, RPS28, RPS3, RPS3A, RPSA, RSU1, RYR2, S100A1, S100A6, SDHA, SDHB, SERBP1, SERPINA1, SERPINA3, SERPINB6, SERPINC1, SERPINE2, SGCB, SGCD, SGCG, SIRT5, SLC25A11, SLC25A12, SLC25A13, SLC25A3, SLC25A4, SLC25A5, SLC25A6, SLC4A1, SLMAP, SMPX, SMYD1, SNRPA1, SNTA1, SOD1, SOD2, SORBS1, SORBS2, SPTA1, SPTAN1, SPTB, SPTBN1, SRL, SRPX, SSPN, STIP1, SUCLA2, SUCLG1, SUCLG2, SUGT1, SVIL, SYNM, SYNPO, SYNPO2, SYNPO2L, SYVN1, TAGLN, TAGLN2, TAX1BP3, TCAP, TF, TGFBI, TGM2, THBS1, TIMM13, TINAGL1, TLN1, TLN2, TMOD1, TMSB4X, TNNC1, TNNI3, TNNT2, TNS1, TNXB, TOP1, TPI1, TPM1, TPM2, TPM3, TPM4, TTN, TTR, TUBA4A, TUBA8, TUBB, TUFM, TXN, TXNRD2, UGP2, UNC45B, UQCR10, UQCRB, UQCRC1, UQCRC2, UQCRH, UQCRQ, VCL, VCP, VDAC1, VDAC2, VIM, VTN, WDR1, WDR87, XIRP1, YBX1, YBX3, YWHAE, YWHAZ
